Source: Rummagene, which extracts columns of genes from supplementary tables. Genes are given as human symbols even where the study used another organism, and not in the table's order.

Genes (123): MAPKAPK2 P2RY14 BCL2 LSP1 TMED10 PSMB10 PPP1R16B ARL4C LPXN ARHGAP27 POLD4 TAP1 FNBP1 CAPN2 LRRFIP1 TBC1D10C SLCO3A1 GPR18 CTSS IL18R1 SASH3 SSR4 PAG1 SPTAN1 DOCK2 RGS2 EVL PTPRE RASSF2 RUNX2 ARPC5 PARVG TRAM1 DPP4 SKAP2 CD72 DBI SNN POU2F2 UVRAG CCNL1 RHOQ PTPN18 ARPC2 SELL NPC2 TNNI2 CTSZ CDC42SE2 SNX10 AP1S3 GPR160 RNPEP WDFY4 SMAD7 SEPTIN6 TAGLN2 LAMTOR4 CYSLTR1 JAML RASGRP2 RGS19 DOCK11 HVCN1 ARID5A TCIRG1 TWF2 TBC1D1 CD302 LPGAT1 SMIM14 FAM107B CYBB CD48 CST3 ANKRD44 KIF17 LGMN PLXNB2 SEPTIN9 PNRC1 ITGB7 TMSB10 CD93 OSTF1 SLC2A6 KLF4 KMO TLR7 UBC PLCB2 FMNL1 MIDN RASAL3 TPM4 TNFSF8 WAS ITM2C IL12RB1 TIFAB PPP1R18 MCOLN2 PREX1 FUT7 ACTR3 AKNA THBD MGAT1 MEF2A IL10RA RGS1 THEMIS2 STK17B SH3BP5 VIM FGD2 CYTH4 B2M SERF2 AP1S2 SNX30 CD53 BTG2
Column: 12864_2020_7241_MOESM5_ESM.xlsx-MLPDegree-Unnamed_0; 12864_2020_7241_MOESM5_ESM.xlsx-MLPbetweenness-Unnamed_0
Caption: Generally speaking, topological features of genes in a network associate to their biological importance [2**1**]  Additional file 5: Supplemental file 1. Degree and betweenness of gene lists in cell type specific networks

Genes (276): CENPL HSPD1 HMGB1 CERS2 TMEM9 RBM17 OPTN SMIM8 CCT3 SLC43A1 EPB42 CBX5 PPA2 RUVBL1 CACYBP IMMT TSN SNRPG TFR2 CPOX CENPF EEF1B2 TAL1 PRMT3 PTCD3 NUCKS1 TIMM10 ANK1 SLBP SLC43A3 DTL EPDR1 ATP5IF1 PSMD2 PRDX2 DTYMK ILF2 TARS3 ZWINT ALAD DDX18 POLR1F RABL6 EPRS1 ATP1B2 GPATCH4 RSL1D1 RFK PSMD12 ESF1 VRK1 BRD3 SMIM1 PSMA5 NIFK GABPB2 ST13 DNAJA1 BAG1 TOPORS METAP1D UTP14A SOD1 SLC25A21 ENG EIF4G1 CSNK2A1 CASP6 SMC4 H1-1 ANP32E BCL2L11 MNS1 BLVRA SORD MMUT SMS USP48 NECAP2 RAD23A USP24 POLR1E SPHK1 CDC42BPA LAP3 KCNN4 TFRC GCLM MYH10 MTHFD1 H2AZ1 IFRD2 MFHAS1 SFXN1 SSBP1 NOP58 SLC39A8 NUF2 MND1 BLVRB CR1L NOLC1 PSMD5 NUCLEOLIN STRADB NDUFB6 MSH2 TIMM8B NMNAT3 DPH5 PCNA CCNE1 HDGF EPOR TRIB2 CEP152 NOP10 ASPM CKAP2L MCM3 POLA1 TOMM40 TCP1 ARL6IP6 GPR155 PECR SLIRP RPL7A SLC38A5 NEDD1 PPOX NDUFC1 RMDN3 TLCD4 TENT5C SUN1 EXOSC8 TOMM20 TGM2 ATP5MC3 SUZ12 MLLT10 ATP5PB FBXO7 RBBP7 DAAM1 EIF3I MORF4L2 LYRM7 HNRNPA3 GATA1 GIGYF2 CASP3 SRSF7 WDR43 CREG1 PSMC3 RP9 HAUS6 TUBA1B NDUFB3 TGS1 NARF PFAS GFI1B VKORC1L1 PEBP1 DKC1 ATP13A3 SEPTIN8 GYPA TSPO2 PSMG1 NOM1 E2F4 TCERG1 COMMD3 SPTA1 BCS1L CYTH3 KEL SSB PSMD14 TXNL1 KLHL12 H1-5 GADD45A AGAP1 RHAG WBP11 PPM1G MLLT3 RFESD RIF1 NOP56 AHCTF1 LYAR DECR1 EMC9 HSPE1 HNRNPU MRPL41 XK MMS22L LARS1 SLC25A38 GLRX5 NUSAP1 NDUFB9 SMC1A SLC25A5 LPCAT3 ADD2 MACROD1 TMEM183A REXO2 PSMD7 AURKA HNRNPAB SNRPD3 CISD2 CCNA2 DYRK3 HSF1 PMM1 ACSS1 CCNE2 EIF5B TYMS STXBP1 MTIF2 KDM5B HSP90AA1 MINPP1 KHSRP NAP1L4 TPR BARD1 CTSE PRDX3 MAP2K2 GNL3 MIMS2 CCDC34 UQCRH TRAK2 GAR1 COX7B SSRP1 ERH UBAP2L KNL1 NUDC AMMECR1 UBAC1 TXN2 WDR12 MCM6 YBX3 USP15 SELENBP1 ATIC HMGB3 FUBP1 VDAC3 PPIG PLA2G12A ARHGAP11A LMNA SRSF1 CDK5RAP2 PSMB1 CKS1B NCAPH GEMIN8 HSPH1
Column: 12864_2020_7241_MOESM5_ESM.xlsx-MEPDegree-Unnamed_0; 12864_2020_7241_MOESM5_ESM.xlsx-MEPbetweenness-Unnamed_0

Genes (196): RPL30 MAGED2 SERPINI1 EMCN NPDC1 PLAG1 SPART TOM1L1 RYK RBM43 ITM2A RPL35 RPL31 RPL3 SLC22A17 SSBP2 ZBTB20 DIPK1B EEF1B2 SV2A CRISPLD1 RPS19 RPS25 RPL22 RPL7 NIPSNAP1 PNRC1 KRT18 TMEM91 RPS4X RSBN1 CTSF DTX3 TRIM58 RPL39 PRKCQ CAVIN1 TMEM64 EIF3D SSBP3 RPS14 HOXA3 CAVIN2 SMYD3 TESPA1 F2R OPTN NPM1 RPL24 RPS18 RPS15A SLC40A1 ARMCX1 EIF3H TRIM24 GNG11 ARMCX2 TARS3 NECTIN2 ARHGAP6 TCEAL9 MYB RPL26 RPS15 TAF1D CCDC181 ZKSCAN1 BEX2 MLLT3 MAST4 RPL19 PLEKHA5 RPL7A SELENOP PRKACB NEDD4 NOB1 RPLP0 PLOD2 DPH5 RPL11 RPS13 HOXB5 RPL34 SRSF5 CMTM8 ST8SIA6 PPFIBP1 RPL37 PLSCR4 RSL1D1 UCHL1 CCDC171 RAB13 RPL38 BEX3 BEX4 ZFAND1 FOXO1 HPGDS YAE1 MYCN MED12L RPS2 NOP53 HOXA9 HOXA7 EIF3E TIMP3 MYCT1 GUCY1B1 NBEAL1 RPL27A RPL36A NKX2-3 RPS27A EBPL RPL29 NAP1L3 FHL1 RPS29 STAT5A MECOM EEF2 HLF TNIK RACK1 RPL6 TCF7L2 RPS26 PLCB4 RPL18A RPS24 PGAP4 RPS9 SCARF1 TSC22D1 PDZK1IP1 RPS3 ST13 PNISR RAB27B RPL13A SELP RPL15 RPL37A CPXM1 HOXA10 RPL5 RPL10 RPL35A RPS23 TIE1 ERG GUCY1A1 LAPTM4B RPS8 RPL32 USP51 MEX3A JAM2 RAB38 PBX1 YBX3 MSI2 INPP4B EHD2 CD34 KDM5B ETV6 RPS10 RIC3 RPL13 KMT2A RPS7 ITGA6 EIF3M INKA1 RPS6 ESD RPS28 RPS27 RBPMS HSP90AB1 TPT1 TCEAL1 RPL9 EEF1A1 PRXL2A EIF2A ZBTB8A PTGS1 MEIS1 RPL12 LYL1 TIMM9
Column: 12864_2020_7241_MOESM5_ESM.xlsx-HSCDegree-Unnamed_0; 12864_2020_7241_MOESM5_ESM.xlsx-HSCbetweenness-Unnamed_0

Genes (144): SH3BP5 CD53 ITM2C NDUFA3 MYOF SAT1 PDIA3 CD86 KLF4 CD93 PGAM1 PAG1 SOAT1 STXBP2 NCF2 PSMB10 GAPT UBL5 PLD4 TREM1 RAB32 MEGF9 ARL4C FABP5 S100A8 RASSF4 TPM3 CEBPA MYO1G SEMA4A PPIB GNG5 PLCB2 PILRA SGK1 ARID5A CORO1A GSN DBI CTSH CNPY3 CFP ARPC5 FGL2 LSP1 F13A1 FCER1G GPR160 THEMIS2 NDUFA1 TWF2 COPS9 TRAM1 CD302 AKNA COTL1 SEC61B PYCARD ARPC2 BCL2 FAM20C TGFBI TLR4 MYO5A LPGAT1 S100A9 KMO ATP5F1E HNMT CAPN2 TNNI2 SLC15A3 SPI1 NIBAN1 RASGRP2 GADD45B COX7B CTSZ PLXNB2 ATP2B1 MEFV TIFAB EMB HERPUD1 TAGLN2 SH2D3C LAMTOR2 FGD4 RASSF2 AGPAT2 SERF2 ANXA2 SUB1 CYBB RGS19 LYN TMEM109 CD33 DIAPH2 IGSF6 PTPRC CD48 PKM CSTB ANKRD44 TMA7 FAM107B ACTR3 RGS2 ATP6AP1 VDR ANXA5 SLC2A6 NDUFB2 CD200R1 LAMTOR4 UQCR10 PSMA7 SSR4 ZFP36 CYSLTR1 PRKCD CTSS ITPK1 SLC31A2 TMED10 NDUFB7 CST3 SNRNP25 TXNL4A IL1RN HCK POU2F2 S100A11 PPP1R18 NPC2 TMSB4X AP1S2 RHOU TNFSF13B GALNT3 SMDT1 CARD9 KCNK6
Column: 12864_2020_7241_MOESM5_ESM.xlsx-GMPDegree-Unnamed_0; 12864_2020_7241_MOESM5_ESM.xlsx-GMPbetweenness-Unnamed_0

Genes (192): NHP2 PABPC4 PSMD7 POLR1F HNRNPD FANCI HCLS1 NRIP1 SLC19A1 CDK6 NUP37 SETD6 MYC LGMN MPC2 TOMM20 PSMB6 NARF PSMB7 PSMC4 IQGAP1 SACK1D MAK16 RPS16 MRPL55 HDGF RBX1 MCRIP2 LDB1 UBL4A GFM1 NDUFAB1 HES6 YBX3 CD48 PRDX3 NDUFV2 PA2G4 RNPS1 PFDN6 UQCR10 NUP35 TEX30 RITA1 EIF4EBP1 MRPL47 EIF3D PPIL1 GEMIN5 CKS2 IL10RA PHB1 TRAP1 PPM1G CITED4 CALHM2 NOL10 NPM1 TFRC MBOAT2 CCT3 SRSF10 RAC2 HIGD1A MICOS10 APEH MACROH2A1 ACOT13 STRADB PSMA3 POLR3H MRPL12 CDC42BPA CSK CTTN MRPS28 GCAT CHCHD2 SRSF3 SRPK1 UBE2L3 WDR43 AHNAK GCSH PTRH2 SNU13 TIMM17A RPL23A RPL22L1 EEF1E1 PSMB5 NUCLEOLIN GRB2 RPL18 SRRT ATP5MC3 RSL1D1 NUP93 MRPL32 SLC29A1 SRSF7 GTF2F2 HSPA8 POLA1 DHRS4 BLM RPSA NOP56 SUPV3L1 NASP PSMD2 ENY2 PTPRE PAICS HCK LSM3 RPS2 SNRNP70 CYBA KARS1 FASTKD2 SKIC8 APOE ADRM1 NOP58 EIF5B LRRFIP1 MRPS26 EIF3I TOMM5 RPL23 MALSU1 LGALS9 LCN2 ILF2 MRPL40 ATP7B DAPP1 CENPU CCNE1 ORC1 RBPMS2 POLE2 MRPL20 APP TXN2 NUP50 ECI2 DAZAP1 DNAJA4 NCF1 PUS7 PCBP1 BASP1 EIF4E2 PTCD3 NUP43 TRAK2 HSP90AA1 PDAP1 PDCD11 MYBBP1A MLLT3 GTF2A2 GLO1 NAT10 CDK4 RCC1 PSMA5 PHB2 ZFP36 STRAP MDH2 OLA1 POLR2L CEBPA TCF3 YBX1 EZH2 PRKCB VDAC3 JUNB KGD4 EIF4G1 TMSB4X RIF1 MIS18A MED8 PRXL2B CYC1 MAGOH KLF4
Column: 12864_2020_7241_MOESM2_ESM.xlsx-Degrees-Unnamed_0
Caption: estimated by maximum likelihood. The degree, p value and FDR were shown in Table **S1**  Additional file 2: Table S1. Gene Ontology enrichment analysis results of genes in human, mouse and conserved networks. Degree of homologous genes in networks of human and mouse

Paper: PMC7771096
